Paper: PMC5470742
Gene lists read by software from the paper's tables and supplementary files (Rummagene). Names were converted to human gene symbols, whatever the organism studied; row order is not kept.

Column: v1.xml-Table_1-Gene_Symbol
Genes (12): ABCA1, CD47, GAS1, GLIS3, IRS1, PDGFD, PDGFRA, PTGFR, RECK, S100A10, SPRY1, STAT3
